Paper: PMC9006637
Gene lists read by software from the paper's tables and supplementary files (Rummagene). Names were converted to human gene symbols, whatever the organism studied; row order is not kept.

Column: main.nxml--Unnamed_0
Caption: 2, Cronbach's Alpha reliability test, EFA exploratory factor test (Table 3), Person correlation test (**Table 4**)  Person correlations testGESigAGELMSMIINATTSNPBCPNARAC
Genes (7): ASAH1, AR, CD44, MITF, LIPG, DLAT, MTR
